Paper: PMC5331877
Gene lists read by software from the paper's tables and supplementary files (Rummagene). Names were converted to human gene symbols, whatever the organism studied; row order is not kept.

Column: hcg-10-e001487-s002.xlsx-Suppl_Table_2-Unnamed_6
Genes (27): AKAP6, ANKRD6, APOB, CNTN5, CPT1A, CTNNA2, DGKZ, DHCR24, FAT3, FDFT1, GAPDH, GNG7, HS3ST5, INHBE, KALRN, MAGI1, MLLT1, NLRC5, OXER1, PITPNM2, PTPRD, RILP, SQLE, SREBF2, THSD7B, TUBB, ZBTB4

Column: hcg-10-e001487-s002.xlsx-Suppl_Table_3-Unnamed_6
Genes (15): ABCC8, AKAP6, APOB, CTNNA2, FAT3, HIVEP3, METTL8, MPRIP, OXER1, PLXNA2, SLC8A1, SQLE, TANGO6, TMEM132D, ZBTB4

Column: hcg-10-e001487-s002.xlsx-Suppl_Table_4-Unnamed_6
Genes (82): ABCG1, ADCY7, AKAP10, ANKRD39, CAP2, CBX5, CCDC141, CDH23, CDIP1, CHD2, CMTM7, DENND3, DENND4B, DHCR24, ECE1, ETS1, FLT1, FOXN3, GATAD2B, GRK6, HEXIM1, HS3ST5, ICA1, INPP5D, ISY1-RAB43, KANK2, KLF13, LDB1, LDLR, LETM1, LFNG, LIMD2, MCM2, MYO5C, NCDN, NFKBIE, NT5DC2, OSM, PFKFB4, PHOSPHO1, PIEZO1, PIK3R5, PIKFYVE, PITPNM1, PLBD1, PLD4, POLR3GL, POR, PPP1R10, PRDM10, PRDM2, PSAP, RAB11FIP4, RASSF5, RCSD1, RELT, RFC2, RHBDF2, RIN2, RIN3, RPS6KA2, SACS, SBF1, SCRN1, SFT2D3, SLC16A3, SLC25A13, SLC41A1, SLC9A1, SPRY4, SREBF1, SRF, ST7, SYNGR1, TRA2B, TRAF1, TRIB1, TRIO, TRIP6, TTLL11, UFM1, ZSCAN5B

Column: hcg-10-e001487-s002.xlsx-Suppl_Table_5-Unnamed_6
Genes (13): ABCG1, CHST11, CPT1A, DHCR24, MYLIP, PHGDH, RPS6KA2, SLC1A5, SLC25A20, SLC7A11, SREBF1, TXNIP, VPS25

Column: hcg-10-e001487-s002.xlsx-Suppl_Table_6-Unnamed_6
Genes (23): APOB, CNTN5, CPT1A, CTNNA2, DGKZ, FAT3, FDFT1, GAPDH, GNAI2, GNG7, HS3ST5, KALRN, MAGI1, MLLT1, NLRC5, OXER1, PTPRD, RILP, SQLE, SREBF2, THSD7B, TUBB, ZBTB4

Column: hcg-10-e001487-s002.xlsx-Suppl_Table_7-Unnamed_6
Genes (18): ABCC8, AKAP6, APOB, CDK15, CTNNA2, EDN2, FAT3, GALNT2, HIVEP3, MAGI1, MOB3B, MPRIP, OXER1, SQLE, TANGO6, TMEM132D, UNC5D, ZBTB4

Column: hcg-10-e001487-s002.xlsx-Suppl_Table_8-Unnamed_6
Genes (11): ABCG1, CDH23, DHCR24, ECE1, ICA1, LFNG, MCM2, PLBD1, RELT, SLC16A3, TRAF1

Column: hcg-10-e001487-s002.xlsx-Suppl_Table_9-Unnamed_6
Genes (10): ABCG1, CPT1A, DHCR24, MYLIP, PHGDH, SLC1A5, SLC25A20, SLC7A11, SREBF1, TXNIP

Column: hcg-10-e001487-s002.xlsx-Suppl_Table_10-Unnamed_6
Genes (21): ABCG1, CPT1A, DHCR24, ECE1, GATAD2B, KLF13, MYO5C, NFKBIE, NLRC5, OXER1, PHGDH, PIKFYVE, SLC1A5, SLC7A11, SPRY4, SQLE, SREBF1, SREBF2, TXNIP, UFM1, VPS25

Column: hcg-10-e001487-s002.xlsx-Suppl_Table_11-Unnamed_7
Genes (182): A2ML1, AADACL3, ABCG1, ACOX2, ACTB, ADCY3, ADCY7, ADGRB1, AKAP1, AKAP10, AMPD3, ANKRD13B, ANKRD33B, ANKRD39, ANXA4, APBB1, APLP2, APOB, APOBR, BAHCC1, BAIAP2, CALHM1, CAP2, CBX3, CC2D2A, CCDC141, CCR9, CDH23, CDIP1, CDR2L, CHD2, CHST11, CLEC16A, COL13A1, COL23A1, CORO1C, CPSF6, CPT1A, CTBP1, CTNNA2, DCHS2, DCN, DENND2D, DENND4B, DEPDC1B, DGKZ, DHCR24, DKK4, DPEP2, ECE1, ELMO1, ETV6, FADS2, FAS, FAT1, FDFT1, FGF12, FLT1, GALNT5, GAPDH, GATAD2B, GNG7, GRID2, GRK6, HDC, HEXIM1, HIRIP3, HIVEP3, ICA1, IFRD1, IFT81, IGFBP6, IKBKB, IL5RA, INPP5D, IRS2, ISY1-RAB43, KANK2, KLF13, LBR, LDB1, LDLR, LEF1, LETM1, LFNG, LIMD2, LY6G6D, MAP6, MAST2, MCM2, MICAL1, MIDEAS, MLLT1, MLYCD, MPO, MPRIP, MSI2, MYLIP, MYLK4, MYO5C, NCDN, NFKBIE, NIN, NT5DC2, OGFR, OPLAH, OXER1, PHGDH, PIKFYVE, PILRA, PITPNM1, PITPNM2, PLBD1, PLD4, POLR3GL, POR, PPP1R10, PRDM10, PRDM16, PRDM2, PRRC2A, PSAP, PWWP2B, RALB, RASSF5, RCSD1, RELT, RFC2, RHBDF2, RIN2, RIN3, RNF145, RPS6KA2, SACS, SBF1, SBNO2, SCD, SEMA5A, SFT2D3, SLC16A3, SLC1A5, SLC25A20, SLC41A1, SLC43A1, SLC7A11, SLC9A1, SLCO3A1, SND1, SORL1, SPOUT1, SPTSSB, SQLE, SREBF1, SREBF2, SRF, ST7, STC2, SYNGAP1, SYNGR1, TECPR1, THSD7B, TNFSF13B, TOP1MT, TRA2B, TRAF1, TRIB1, TRIM71, TRIM8, TTLL11, TTYH3, TXNIP, UBE2D3, UFM1, UNKL, USP22, VPS25, ZBTB16, ZBTB4, ZIC4, ZKSCAN1, ZNFX1, ZSCAN5B

Column: hcg-10-e001487-s002.xlsx-Suppl_Table_12-Unnamed_7
Genes (75): AADACL3, ABCG1, ADCY3, ADGRB1, AMPD3, ANKRD13B, APBB1, APOB, APOBR, CC2D2A, CDH23, CDR2L, COL13A1, COL23A1, CPT1A, CTNNA2, DGKZ, DHCR24, ECE1, FADS2, FDFT1, FLT1, GAPDH, GATAD2B, GNG7, GRID2, GRK6, HEXIM1, HIVEP3, ICA1, KLF13, LDLR, LFNG, MAP6, MCM2, MICAL1, MLYCD, MPRIP, MYO5C, NFKBIE, OGFR, OPLAH, OXER1, PHGDH, PIKFYVE, PITPNM2, PLBD1, PLD4, POLR3GL, PPP1R10, PRDM16, PRRC2A, PWWP2B, RELT, RFC2, SBNO2, SCD, SLC16A3, SLC1A5, SLC25A20, SLC43A1, SLC7A11, SQLE, SREBF1, SREBF2, STC2, THSD7B, TRAF1, TTYH3, TXNIP, UFM1, UNC5D, VPS25, ZIC4, ZSCAN5B

Column: hcg-10-e001487-s002.xlsx-Suppl_Table_17-Unnamed_3
Genes (79): ABCC8, ABCG1, ADCY7, AKAP10, AKAP6, ANKRD39, APOB, C6orf136, CCDC141, CDH23, CDIP1, CDK15, CHD2, CHST11, CMTM7, CNTN5, CTNNA2, DENND4B, DGKZ, DHCR24, ECE1, EDN2, ETS1, FOXN3, GAPDH, GATAD2B, HEXIM1, INPP5D, KALRN, KANK2, KLF13, LDB1, LDLR, LIMD2, MCM2, METTL8, MLLT1, MYO5C, NT5DC2, OXER1, PFKFB4, PHGDH, PHOSPHO1, PIEZO1, PIK3R5, PIKFYVE, PITPNM2, PLBD1, PLD4, PLXNA2, POLR3GL, PRDM10, PRDM2, PSAP, RAB11FIP4, RASSF5, RCSD1, RELT, RHBDF2, RIN2, RIN3, RPS6KA2, SACS, SBF1, SFT2D3, SLC16A3, SLC1A5, SLC25A20, SLC41A1, SLC8A1, SLC9A1, SREBF1, SREBF2, SYNGR1, TMEM132D, TRIO, VPS25, ZBTB4, ZSCAN5B

Column: hcg-10-e001487-s002.xlsx-Suppl_Table_19-Unnamed_3
Genes (17): ABCG1, ADCY7, AKAP6, CPT1A, DENND3, DHCR24, FOXN3, GAPDH, MPRIP, NCDN, PHGDH, RPS6KA2, SCRN1, SLC1A5, SLC7A11, SREBF1, TXNIP
